Paper: PMC5374547 (part 3 of 5)
Gene lists read by software from the paper's tables and supplementary files (Rummagene). Names were converted to human gene symbols, whatever the organism studied; row order is not kept.

Column: 12859_2017_1467_MOESM1_ESM.xlsx-Module_3-miRNA_sponge_interactions_422427
Genes (1051): AASS, ABCA10, ABCA5, ABCA8, ABCA9, ABCB1, ABCB5, ABCC9, ABCD2, ABI3BP, ABLIM1, ACACB, ACAD11, ACADL, ACADS, ACKR3, ACSBG1, ACSL1, ACSL4, ACSM5, ACSS2, ACVR1C, ACVR2A, ACVRL1, ADAM33, ADAMTS1, ADAMTS18, ADAMTS3, ADAMTS5, ADAMTS9, ADAMTSL4, ADD1, ADD3, ADGRA2, ADGRB3, ADGRD1, ADGRF5, ADGRL2, ADGRL3, ADGRL4, ADH1B, ADH4, ADH5, ADIPOQ, ADPRH, ADRB1, ADRB2, AFAP1L1, AGMO, AGO4, AGPAT2, AHNAK, AIFM2, AK3, AKAP12, AKAP19, AKAP7, ALAD, ALDH1A1, ALDH1A2, ALKAL2, AMOTL1, AMOTL2, AMT, ANGPT1, ANGPTL1, ANGPTL2, ANGPTL7, ANK2, ANKDD1A, ANKMY2, ANKRD29, ANKRD53, ANO3, ANO6, ANTXR2, AOC3, AOX1, APCDD1, AQP1, ARAP3, ARHGAP10, ARHGAP20, ARHGAP21, ARHGAP23, ARHGAP24, ARHGAP31, ARHGAP42, ARHGAP6, ARHGEF10, ARHGEF15, ARHGEF4, ARHGEF40, ARHGEF6, ARHGEF7, ARID4A, ARID5B, ARL4A, ARRB1, ARRDC3, ARRDC4, ASB1, ATOH8, ATP1A2, ATP1B2, ATP8B4, ATXN1L, ATXN3, AVPR1A, AVPR2, B3GALT1, B3GALT2, B4GALT6, BACH2, BCL2L2, BCL6, BDNF, BHMT2, BLCAP, BMP2, BMP3, BMP6, BMPER, BNIP2, BOC, BTNL9, C10orf90, C14orf180, C1QTNF7, C1QTNF9, C6, CA3, CACHD1, CADM2, CADM3, CALB2, CALCOCO1, CALN1, CARD6, CASQ2, CAT, CAV1, CAV2, CAVIN1, CAVIN2, CBX7, CCDC141, CCDC152, CCDC178, CCDC3, CCDC50, CCDC69, CCDC82, CCDC85A, CCL16, CCM2L, CCND2, CCNDBP1, CD200, CD209, CD300LG, CD302, CD34, CD36, CDADC1, CDC14B, CDH13, CDH23, CDH5, CDKN1C, CDO1, CEBPA, CELF2, CEP68, CEP85L, CES2, CHL1, CHRDL1, CHST3, CHST7, CITED2, CLCN4, CLCN6, CLDN11, CLDN19, CLDN5, CLEC1A, CLIC2, CLIC5, CLIP4, CLMP, CLXN, CNKSR2, CNRIP1, CNTFR, COL6A6, COLGALT2, COQ8A, CORO2B, CPEB1, CPED1, CPM, CPNE8, CREB5, CREBRF, CRHBP, CRIM1, CRTAC1, CRY2, CRYBG3, CSDE1, CSRNP1, CTDSP2, CTIF, CTTNBP2, CUBN, CXCL12, CXCL2, CXCR2, CYGB, CYP26B1, CYP2U1, CYP3A4, CYP46A1, CYP7A1, CYRIA, CYYR1, DAAM2, DAB2IP, DACT2, DCN, DCP1A, DDIT4L, DEFB132, DENND2C, DENND5A, DEPP1, DES, DGAT2, DHDDS, DHRS12, DIP2C, DIPK2B, DIXDC1, DLC1, DLGAP2, DLL1, DLST, DMRT2, DMRT3, DMTN, DNAAF9, DNAJB4, DNAJC18, DNER, DOC2B, DOCK4, DOCK9, DORIP1, DPT, DPY19L2, DPYD, DPYSL2, DSEL, DST, DTX1, DUSP1, DYNC1LI2, EBF1, EBF2, EBF3, ECHDC1, ECHDC3, ECM2, EDA, EDN3, EDNRB, EEPD1, EFCAB14, EFEMP1, EFNB1, EGFLAM, EGFR, EGR1, EHD2, EIF4EBP2, ELMOD3, EMCN, EMILIN2, EMP1, ENDOU, ENPP6, EOGT, EPAS1, EPB41L2, EPHA2, EPHA4, EPM2A, ERG, ERICH4, ERVFRD-1, ESAM, ESR2, ETS1, ETS2, EVI5, EZH1, F3, F8, FAM107A, FAM110D, FAM13A, FAM13C, FAM149A, FAM171A1, FAM180B, FAM219B, FAM228A, FAM43A, FAM76A, FAM89A, FAS, FAT2, FAT4, FAXDC2, FBLN2, FBLN5, FBXO17, FBXO31, FBXO40, FERMT2, FEZ1, FGD4, FGF1, FGF2, FGF7, FGF9, FGL2, FHL1, FHL5, FHOD3, FIGN, FLI1, FLNC, FLRT2, FMNL2, FMO2, FNDC4, FNDC5, FOS, FOSB, FOXN2, FOXN3, FOXO1, FOXO4, FOXP2, FREM1, FRMD1, FRMD3, FRMD4A, FRMPD4, FSTL1, FXYD6, FYRD1, FZD4, GAB3, GABARAPL1, GABRA2, GABRE, GALNT15, GALNT8, GALR1, GARRE1, GAS1, GCOM1, GDF10, GDF5, GDPD5, GFAP, GFRA2, GHR, GID4, GIMAP4, GIMAP5, GIMAP6, GIMAP8, GIPC2, GLDN, GLYAT, GLYCTK, GNAI1, GNAL, GNE, GNG2, GPAM, GPAT3, GPD1, GPER1, GPIHBP1, GPLD1, GPR12, GPR146, GPR17, GPRASP1, GPRASP2, GPRC5B, GPX3, GRIA1, GRIA4, GRID1, GRIN2B, GRK3, GRK5, GRM7, GSTM5, GYG2, GYPC, GYPE, GYS2, H6PD, HABP4, HADH, HADHA, HAND2, HCAR2, HCAR3, HDAC4, HEPACAM, HEPN1, HFM1, HIF3A, HLF, HOGA1, HOOK3, HOXA3, HOXA4, HOXA7, HOXA9, HPSE2, HRCT1, HSD17B11, HSD17B13, HSPA12B, HSPB6, HSPB7, HTR4, HYAL1, HYCC1, ID1, ID4, IFNGR1, IGF1, IGSF1, IGSF10, IHO1, IL15RA, IL17D, IL33, IMMP2L, INKA2, INMT, INPP5A, IQSEC1, IQSEC3, IRAK2, IRS2, ISM1, ITGA9, ITIH5, ITM2A, ITM2B, JADE1, JAM3, JCAD, JUN, KANK1, KCNAB1, KCNB1, KCNE1, KCNIP2, KCNJ16, KCNJ2, KCNJ8, KCNT2, KCTD12, KDR, KIAA0408, KIAA1614, KIF13A, KIF17, KIF26A, KIT, KL, KLB, KLF10, KLF11, KLF13, KLF15, KLF2, KLF3, KLF4, KLF6, KLF9, KLHDC1, KLHDC8B, KLHL2, KLHL21, KLHL29, KLHL3, KLHL30, KLHL31, KSR1, LARP6, LATS2, LCN10, LDB2, LEP, LEPR, LEPROT, LETMD1, LGI4, LHCGR, LHFPL6, LHX6, LIFR, LIMS2, LMO2, LMOD1, LONRF1, LOXL4, LPIN1, LPL, LRCH1, LRCH2, LRP1, LRP1B, LRP4, LRRC2, LRRC34, LRRC8C, LRRN3, LRRN4CL, LRRTM2, LURAP1, LUZP1, LVRN, LYNX1, LYVE1, MAB21L1, MAF, MAGI1, MAMDC2, MAML2, MAN2A2, MAOA, MAP1LC3C, MAP3K3, MAP3K5, MAP3K8, MAP7D3, MASP1, MATN2, MBNL1, MBNL2, MBNL3, MCAM, MCTP1, MDFIC, MECOM, MECP2, MEDAG, MEF2C, MEIS2, MEOX1, MEOX2, MEST, MET, MFAP4, MFNG, MGAT3, MGLL, MICU3, MLXIPL, MLYCD, MME, MMGT1, MMP28, MMRN1, MMRN2, MOB3B, MOB3C, MOCS1, MPDZ, MPHOSPH8, MPL, MPPED2, MPRIP, MPZ, MRAS, MRC1, MRGPRF, MSN, MSRA, MSRB3, MTFR1L, MTMR10, MTURN, MXRA7, MYCBP2, MYCT1, MYEOV, MYH11, MYL9, MYOC, MYOCD, N4BP2L1, NAALAD2, NATD1, NCALD, NDEL1, NDN, NDRG2, NECAB1, NEGR1, NEK9, NEXN, NFAT5, NFIB, NFIX, NIPSNAP3B, NISCH, NLGN1, NLRP1, NMNAT2, NMT2, NMUR1, NNAT, NOD1, NODAL, NOTCH4, NPAS3, NPHP3, NPR1, NPY2R, NR3C1, NR3C2, NR5A2, NRBF2, NRG2, NRIP2, NRN1, NTRK2, NWD2, NYAP1, OAF, OGN, OLFML1, OLFML2A, OPTN, OSBPL1A, OSR1, P2RX6, P2RY14, P3H2, PABIR1, PAFAH1B1, PALM, PALM2AKAP2, PAMR1, PAPPA2, PCARE, PCDH11Y, PCDH18, PCDH19, PCDH9, PCDHGA3, PCDHGB6, PCDHGB7, PCGF5, PCK1, PCNX1, PCSK5, PDE11A, PDE1A, PDE1B, PDE1C, PDE2A, PDE3B, PDE7B, PDE8A, PDGFD, PDGFRA, PDK4, PDP2, PDZD2, PDZRN3, PEAK1, PEAR1, PECAM1, PELI2, PER1, PFKFB3, PGAP4, PGM1, PGM5, PHF24, PHLDB1, PHLDB2, PHYHIP, PID1, PIGZ, PIK3R1, PINK1, PKD2, PKDCC, PKHD1L1, PKIA, PKNOX2, PLA2R1, PLAGL1, PLCXD3, PLD1, PLEKHH2, PLEKHM1, PLEKHM3, PLIN1, PLIN4, PLN, PLPP3, PLPP7, PLS3, PLSCR4, PLXNA4, PM20D1, PNMA8B, PNRC1, POU6F1, PPARA, PPARGC1A, PPM1F, PPP1R12B, PPP1R16B, PPP1R1A, PPP1R3G, PPP2R1B, PRCD, PRDM16, PRDM8, PRELP, PRIMA1, PRKCA, PRKD1, PRKN, PRNP, PROK1, PROS1, PROX1, PRRG1, PRRG3, PRRT4, PRSS12, PRUNE2, PRXL2C, PTCH1, PTGDR2, PTGER4, PTGFR, PTGIS, PTPN14, PTPN21, PTPRB, PTPRM, PTPRQ, PXDC1, QKI, QTMAN, RAB11FIP2, RAB6B, RAPGEF2, RAPGEF3, RASD1, RASGEF1B, RASL12, RBFOX2, RBM33, RBMS1, RBMS2, RBMS3, RCAN2, RCBTB2, RECK, RELN, RETSAT, REV1, REV3L, RFTN2, RGL1, RGMA, RGS6, RGS7BP, RHOJ, RHOQ, RNASE4, RND3, RNF112, RNF125, RNF145, RNF150, RNF157, RNF180, RNF217, RNF38, ROBO4, ROR1, RPS6KA2, RPS6KA3, RRAS2, RSPO3, RUNDC3B, RUNX1T1, RUSC2, RYR3, S100B, S1PR1, SAA2, SAMD4A, SAMD5, SAP30L, SASH1, SATB1, SAV1, SBF2, SCARA5, SCARF1, SCHIP1, SCN11A, SCN2A, SCN2B, SCN3A, SCN3B, SCN4A, SCN4B, SCN9A, SEC14L1, SEC31B, SECISBP2L, SEMA3A, SEMA3D, SEMA3G, SEMA6D, SERTM1, SESN1, SFRP1, SGCB, SGCG, SGK2, SH3BGRL2, SH3BP5, SH3D19, SH3KBP1, SHE, SHISA3, SHMT1, SHROOM4, SIDT2, SIK2, SIRPA, SKAP2, SKI, SLAIN1, SLC12A4, SLC12A6, SLC13A2, SLC16A12, SLC16A7, SLC17A7, SLC19A3, SLC1A7, SLC22A3, SLC25A26, SLC25A27, SLC25A30, SLC25A34, SLC27A1, SLC29A4, SLC2A4, SLC4A4, SLC6A2, SLC9A6, SLC9A9, SLCO1C1, SLCO3A1, SLITRK2, SMIM10, SMOC1, SMYD1, SMYD4, SNCA, SNCAIP, SNRK, SNTA1, SNTB2, SNX1, SNX21, SOBP, SOCS2, SOD2, SOD3, SORBS1, SOS1, SOS2, SOX17, SOX5, SOX6, SOX7, SPART, SPRY1, SPRY2, SPTBN1, SRL, SRPX, SSPN, SSTR1, ST3GAL3, ST6GALNAC3, ST6GALNAC6, STARD8, STAT5A, STAT5B, STBD1, STON1, STX12, STXBP1, STXBP6, SV2B, SVEP1, SYN2, SYNE1, SYNM, SYNPO, SYNPO2, SYPL2, SYT15, TACC1, TACR1, TAFA1, TAL1, TAMALIN, TANGO6, TBC1D2B, TBC1D4, TBX15, TCEAL7, TCF15, TCF21, TCF7L2, TCN2, TDRD10, TEAD1, TEF, TEK, TENM1, TFE3, TFPI, TGFBR2, TGFBR3, THRA, THRB, THSD7A, THSD7B, TINAGL1, TK2, TLE4, TLN2, TLR4, TM4SF18, TMBIM1, TMEM100, TMEM132C, TMEM170B, TMEM178A, TMEM220, TMEM245, TMEM255A, TMEM37, TMEM43, TMEM47, TMOD1, TMOD2, TMT1A, TMTC1, TNFRSF10D, TNFRSF1B, TNFRSF8, TNFSF12, TNS1, TPPP, TPRG1L, TRARG1, TRDN, TRHDE, TRPC6, TRPM3, TRPM6, TSHZ1, TSHZ2, TSLP, TSPAN18, TSPAN7, TTC28, TTC33, TTLL10, TWIST2, TXNIP, TYRO3, UACA, UNC13C, USP44, UST, UTRN, UTS2B, VAMP2, VEGFD, VGLL3, VIP, VIT, VLDLR, VPS13D, VSIR, WASF2, WASF3, WBP4, WIF1, WSCD1, WSCD2, XPNPEP2, YAP1, YPEL4, ZBTB20, ZBTB4, ZBTB47, ZC3H12C, ZC3H6, ZDHHC17, ZDHHC2, ZEB2, ZHX3, ZNF106, ZNF25, ZNF540, ZNF677

Column: 12859_2017_1467_MOESM1_ESM.xlsx-Module_4-miRNA_sponges_354
Genes (351): AAGAB, ABHD12, ACTG1, ADAMTS14, ADIPOR1, ADNP, ADSS2, AHCY, ALDH18A1, AMMECR1, ANAPC7, ANLN, AP1S1, APH1A, ARF1, ARF3, ARHGAP11A, ARPC5, ASF1B, ATAD2, ATP5IF1, ATP6AP1, AUNIP, AURKA, B4GALT3, BCL9, BICDL1, BIRC5, BMP8A, BPNT1, BRCC3, BRIP1, BUB3, C1orf74, C21orf58, CABLES2, CAMK2N2, CANT1, CBX3, CBX4, CCN4, CCNA2, CCNB1, CCNE2, CCNF, CDC42SE1, CDC6, CDC7, CDCA5, CDCA8, CDK1, CDT1, CELSR3, CEMIP, CENPA, CENPF, CENPK, CENPL, CENPU, CEP55, CEP85, CERS2, CILP2, CIT, CKAP2L, CLEC5A, CLSPN, CNIH2, COG2, COL10A1, COL11A1, COL1A1, COL1A2, COL3A1, COPA, CORIN, CRACD, CSTF3, CTXN1, CYB561, DARS2, DBF4, DBNDD1, DCAF13, DCTPP1, DEPDC1, DEPDC1B, DHTKD1, DIABLO, DIAPH3, DNMT3A, DOLPP1, DOP1B, DPM2, DSN1, DTL, E2F1, E2F7, E2F8, EAF1, ECE2, ECT2, EIF2AK1, ELAVL1, EME1, ESCO2, ESM1, FAM110A, FAM111B, FANCA, FANCD2, FANCF, FANCI, FBN2, FBXO45, FEN1, FKBP4, FLVCR1, FOXM1, FOXP3, FOXRED2, GEMIN7, GINS1, GINS2, GJB2, GON7, GPR68, GPRC5A, GPRIN1, GRM4, GRM8, GSK3A, GTSE1, H2AX, HAGHL, HAPLN1, HDGF, HJURP, HM13, HMGB3, HMMR, HNRNPA2B1, HNRNPAB, HNRNPC, HNRNPF, HNRNPU, HOXC11, HOXC13, HSPA5, IBSP, INHBA, IQGAP3, ISG20L2, KCTD13, KCTD5, KDM5B, KIF11, KIF14, KIF15, KIF18A, KIF24, KIF26B, KIF2C, KIF4A, KIF4B, KNOP1, KNSTRN, LAGE3, LMNB1, LRRC15, LRRC59, LSM14B, LSM4, LYPLA2, MACO1, MACROH2A1, MAD2L1, MAL2, MANEAL, MAPKAPK2, MAZ, MBOAT2, MBOAT7, MCM10, MCM2, MCM4, METTL1, MKI67, MMP1, MMP11, MMP13, MORF4L2, MRGBP, MRPL17, MRPL3, MRPL42, MSI2, MTHFD2, MYCBP, NABP2, NACC1, NCAPG, NCAPH, NDE1, NDUFAF6, NECTIN2, NEK2, NHERF1, NONO, NPNT, NREP, NUDT16L1, NUP210, NUSAP1, ODF2, OLR1, ORC6, OSTC, OTUB2, P3H4, P4HB, PACC1, PAGR1, PAICS, PAQR4, PARN, PARP1, PBK, PCLAF, PDIA4, PDRG1, PDXDC1, PEX11B, PFKFB4, PHF6, PHKG2, PIGM, PIK3R2, PIMREG, PITX1, PKM, PLK4, PMM2, POC1A, POGK, POLQ, PPME1, PRC1, PRIM2, PRR11, PRRC1, PSRC1, PTBP1, PYCR1, PYCR3, PYGO2, RAB8A, RABIF, RACGAP1, RAD51, RAD51AP1, RAVER1, RBM8A, RCC1, RCC2, RFC2, RIPPLY3, RMI1, RMI2, RNF187, RNF34, RNFT2, RPUSD1, RRM2, RTKN2, RUMY1, RUMY2, RUMY4, RUSC1, SACK1D, SEC23B, SEC61A1, SEC61A2, SELENOI, SEPHS2, SFPQ, SGO1, SHCBP1, SHTN1, SKA1, SKA3, SLC20A1, SLC25A22, SLC25A44, SLC35A2, SLC35D4, SLC39A11, SLC4A5, SLC50A1, SMC4, SMG7, SNRNP25, SNRPD1, SNRPE, SORD, SOX12, SPATA33, SPATS2, SPC25, SRP9, SRPRB, SRSF1, STIL, STRBP, STX1A, SUCO, TBL2, TIMELESS, TIMM17A, TK1, TMEM63B, TMEM79, TMEM9, TOP1, TOP2A, TOR2A, TOR3A, TPX2, TRAF7, TRIB3, TRIM11, TRIM59, TRIP13, TSEN34, TUFT1, UBAP2L, UBE2I, UBFD1, UBQLN4, UHRF1, UNC5B, VANGL1, VAV2, VEZT, WDHD1, XRCC2, ZFP64, ZNF468, ZNF544, ZWILCH, ZWINT

Column: 12859_2017_1467_MOESM1_ESM.xlsx-Module_4-miRNA_sponge_interactions_37952
Genes (310): AAGAB, ABHD12, ACTG1, ADAMTS14, ADIPOR1, ADSS2, AHCY, ALDH18A1, AMMECR1, ANAPC7, ANLN, AP1S1, APH1A, ARF1, ARF3, ARHGAP11A, ASF1B, ATP6AP1, AUNIP, AURKA, B4GALT3, BCL9, BICDL1, BIRC5, BMP8A, BPNT1, BRCC3, BRIP1, BUB3, C1orf74, C21orf58, CABLES2, CAMK2N2, CANT1, CBX3, CBX4, CCN4, CCNA2, CCNB1, CCNE2, CCNF, CDC42SE1, CDC6, CDC7, CDCA5, CDCA8, CDK1, CDT1, CELSR3, CEMIP, CENPA, CENPF, CENPK, CENPL, CENPU, CEP55, CERS2, CILP2, CIT, CKAP2L, CLEC5A, CLSPN, CNIH2, COL10A1, COL11A1, COL1A2, COPA, CORIN, CRACD, CSTF3, CTXN1, CYB561, DARS2, DBNDD1, DCAF13, DCTPP1, DEPDC1, DEPDC1B, DIABLO, DIAPH3, DOLPP1, DOP1B, DPM2, DSN1, DTL, E2F1, E2F7, E2F8, ECE2, ECT2, EIF2AK1, ELAVL1, EME1, ESCO2, ESM1, FAM110A, FAM111B, FANCA, FANCD2, FANCF, FANCI, FBN2, FBXO45, FEN1, FKBP4, FLVCR1, FOXM1, FOXRED2, GEMIN7, GINS1, GINS2, GJB2, GPRIN1, GRM4, GRM8, GSK3A, GTSE1, H2AX, HAGHL, HAPLN1, HDGF, HJURP, HM13, HMGB3, HMMR, HNRNPA2B1, HNRNPAB, HNRNPC, HNRNPF, HNRNPU, HOXC11, HOXC13, HSPA5, IBSP, INHBA, IQGAP3, ISG20L2, KCTD13, KCTD5, KDM5B, KIF11, KIF14, KIF15, KIF18A, KIF24, KIF26B, KIF2C, KIF4A, KIF4B, KNOP1, LAGE3, LMNB1, LRRC15, LRRC59, LSM14B, LSM4, MACROH2A1, MAD2L1, MANEAL, MAPKAPK2, MAZ, MBOAT2, MBOAT7, MCM10, MCM2, MCM4, METTL1, MKI67, MMP1, MMP11, MMP13, MORF4L2, MRPL17, MRPL3, MRPL42, MSI2, MTHFD2, NABP2, NACC1, NCAPG, NCAPH, NDE1, NEK2, NHERF1, NONO, NUDT16L1, NUP210, NUSAP1, ODF2, OLR1, ORC6, OTUB2, P3H4, PACC1, PAGR1, PAICS, PAQR4, PARN, PARP1, PBK, PCLAF, PDIA4, PDRG1, PDXDC1, PFKFB4, PHKG2, PIGM, PIK3R2, PIMREG, PITX1, PLK4, PMM2, POC1A, POGK, POLQ, PPME1, PRC1, PRIM2, PRR11, PRRC1, PSRC1, PTBP1, PYCR1, PYCR3, PYGO2, RAB8A, RABIF, RACGAP1, RAD51, RAD51AP1, RAVER1, RBM8A, RCC1, RCC2, RFC2, RIPPLY3, RMI1, RMI2, RNF187, RPUSD1, RRM2, RTKN2, RUMY1, RUMY2, RUMY4, RUSC1, SACK1D, SEC23B, SEC61A1, SELENOI, SEPHS2, SFPQ, SGO1, SHCBP1, SHTN1, SKA1, SKA3, SLC20A1, SLC25A22, SLC25A44, SLC35A2, SLC35D4, SLC39A11, SLC4A5, SLC50A1, SMC4, SMG7, SNRNP25, SNRPD1, SNRPE, SORD, SOX12, SPATA33, SPATS2, SPC25, SRP9, SRPRB, SRSF1, STIL, STRBP, STX1A, TIMELESS, TIMM17A, TK1, TMEM63B, TMEM79, TMEM9, TOP1, TOP2A, TOR2A, TOR3A, TPX2, TRAF7, TRIB3, TRIM11, TRIM59, TSEN34, TUFT1, UBAP2L, UBE2I, UBQLN4, UHRF1, UNC5B, VAV2, WDHD1, XRCC2, ZFP64, ZNF468, ZWILCH, ZWINT

Column: 12859_2017_1467_MOESM1_ESM.xlsx-Module_4-Unnamed_4
Genes (350): AAGAB, ABHD12, ACTG1, ADAMTS14, ADIPOR1, ADNP, ADSS2, AHCY, ALDH18A1, AMMECR1, ANAPC7, ANLN, AP1S1, APH1A, ARF1, ARF3, ARHGAP11A, ARPC5, ASF1B, ATAD2, ATP5IF1, ATP6AP1, AUNIP, AURKA, B4GALT3, BCL9, BICDL1, BIRC5, BMP8A, BPNT1, BRCC3, BRIP1, BUB3, C1orf74, C21orf58, CABLES2, CAMK2N2, CANT1, CBX3, CBX4, CCN4, CCNA2, CCNB1, CCNE2, CCNF, CDC42SE1, CDC6, CDC7, CDCA5, CDCA8, CDK1, CDT1, CELSR3, CEMIP, CENPA, CENPF, CENPK, CENPL, CENPU, CEP55, CEP85, CERS2, CILP2, CIT, CKAP2L, CLEC5A, CLSPN, CNIH2, COG2, COL10A1, COL11A1, COL1A1, COL3A1, COPA, CORIN, CRACD, CSTF3, CTXN1, CYB561, DARS2, DBF4, DBNDD1, DCAF13, DCTPP1, DEPDC1, DEPDC1B, DHTKD1, DIABLO, DIAPH3, DNMT3A, DOLPP1, DOP1B, DPM2, DSN1, DTL, E2F1, E2F7, E2F8, EAF1, ECE2, ECT2, EIF2AK1, ELAVL1, EME1, ESCO2, ESM1, FAM110A, FAM111B, FANCA, FANCD2, FANCF, FANCI, FBN2, FBXO45, FEN1, FKBP4, FLVCR1, FOXM1, FOXP3, FOXRED2, GEMIN7, GINS1, GINS2, GJB2, GON7, GPR68, GPRC5A, GPRIN1, GRM4, GRM8, GSK3A, GTSE1, H2AX, HAGHL, HAPLN1, HDGF, HJURP, HM13, HMGB3, HMMR, HNRNPA2B1, HNRNPAB, HNRNPC, HNRNPF, HNRNPU, HOXC11, HOXC13, HSPA5, IBSP, INHBA, IQGAP3, ISG20L2, KCTD13, KCTD5, KDM5B, KIF11, KIF14, KIF15, KIF18A, KIF24, KIF26B, KIF2C, KIF4A, KIF4B, KNOP1, KNSTRN, LAGE3, LMNB1, LRRC15, LRRC59, LSM14B, LSM4, LYPLA2, MACO1, MACROH2A1, MAD2L1, MAL2, MANEAL, MAPKAPK2, MAZ, MBOAT2, MBOAT7, MCM10, MCM2, MCM4, METTL1, MKI67, MMP1, MMP11, MMP13, MORF4L2, MRGBP, MRPL17, MRPL3, MRPL42, MSI2, MTHFD2, MYCBP, NABP2, NACC1, NCAPG, NCAPH, NDE1, NDUFAF6, NECTIN2, NEK2, NHERF1, NONO, NPNT, NREP, NUDT16L1, NUP210, NUSAP1, ODF2, OLR1, ORC6, OSTC, OTUB2, P3H4, P4HB, PACC1, PAGR1, PAICS, PAQR4, PARN, PARP1, PBK, PCLAF, PDIA4, PDRG1, PDXDC1, PEX11B, PFKFB4, PHF6, PHKG2, PIGM, PIK3R2, PIMREG, PITX1, PKM, PLK4, PMM2, POC1A, POGK, POLQ, PPME1, PRC1, PRIM2, PRR11, PRRC1, PSRC1, PTBP1, PYCR1, PYCR3, PYGO2, RAB8A, RABIF, RACGAP1, RAD51, RAD51AP1, RAVER1, RBM8A, RCC1, RCC2, RFC2, RIPPLY3, RMI1, RMI2, RNF187, RNF34, RNFT2, RPUSD1, RRM2, RTKN2, RUMY1, RUMY2, RUMY4, RUSC1, SACK1D, SEC23B, SEC61A1, SEC61A2, SELENOI, SEPHS2, SFPQ, SGO1, SHCBP1, SHTN1, SKA1, SKA3, SLC20A1, SLC25A22, SLC25A44, SLC35A2, SLC35D4, SLC39A11, SLC4A5, SLC50A1, SMC4, SMG7, SNRNP25, SNRPD1, SNRPE, SORD, SOX12, SPATA33, SPATS2, SPC25, SRP9, SRPRB, SRSF1, STIL, STRBP, STX1A, SUCO, TBL2, TIMELESS, TIMM17A, TK1, TMEM63B, TMEM79, TMEM9, TOP1, TOP2A, TOR2A, TOR3A, TPX2, TRAF7, TRIB3, TRIM11, TRIM59, TRIP13, TSEN34, TUFT1, UBAP2L, UBE2I, UBFD1, UBQLN4, UHRF1, UNC5B, VANGL1, VAV2, VEZT, WDHD1, XRCC2, ZFP64, ZNF468, ZNF544, ZWILCH, ZWINT

Column: 12859_2017_1467_MOESM1_ESM.xlsx-Module-specific-Module-specific_miRNA_sponge_interactions_154424
Genes (1643): AAGAB, AASS, ABCA1, ABCA10, ABCA5, ABCA8, ABCA9, ABCB1, ABCB5, ABCC9, ABCD2, ABHD12, ABHD17C, ABHD6, ABI3BP, ABLIM1, ACACB, ACAD11, ACADL, ACADS, ACKR3, ACO1, ACSBG1, ACSL1, ACSL4, ACSM5, ACSS2, ACTG1, ACVR1C, ACVR2A, ACVRL1, ADAM33, ADAMTS1, ADAMTS18, ADAMTS3, ADAMTS5, ADAMTS9, ADAMTSL4, ADD1, ADD3, ADGRA2, ADGRB3, ADGRD1, ADGRF5, ADGRL2, ADGRL3, ADGRL4, ADH1B, ADH4, ADH5, ADIPOQ, ADIPOR1, ADM, ADM2, ADNP, ADPRH, ADRA1B, ADRB1, ADRB2, ADSS2, AFAP1L1, AFTPH, AGMO, AGO4, AGPAT2, AHCY, AHNAK, AIFM1, AIFM2, AK3, AKAP12, AKAP19, AKAP7, ALAD, ALDH18A1, ALDH1A1, ALDH1A2, ALKAL2, AMMECR1, AMOTL1, AMOTL2, AMT, ANAPC7, ANGPT1, ANGPTL1, ANGPTL2, ANGPTL5, ANGPTL7, ANK2, ANKDD1A, ANKRD22, ANKRD29, ANKRD53, ANLN, ANO3, ANO6, ANTXR2, AOC3, AOX1, AP1AR, AP1S1, AP1S3, APCDD1, APH1A, AQP1, ARAP3, ARF1, ARF3, ARHGAP10, ARHGAP11A, ARHGAP20, ARHGAP21, ARHGAP23, ARHGAP24, ARHGAP31, ARHGAP39, ARHGAP6, ARHGEF10, ARHGEF15, ARHGEF4, ARHGEF40, ARHGEF6, ARHGEF7, ARID4A, ARID5B, ARL3, ARL4A, ARRB1, ARRDC3, ARRDC4, ASB1, ASF1B, ASPNAT, ATG14, ATOH8, ATP1A2, ATP1B2, ATP2B4, ATP6AP1, ATP8B1, ATP8B4, ATXN1L, ATXN3, AUNIP, AURKA, AVPR1A, AVPR2, B3GALT1, B3GALT2, B4GALT3, B4GALT6, BACH2, BAIAP2L1, BCL2L2, BCL6, BCL9, BDNF, BHLHE41, BHMT2, BICDL1, BIRC5, BLCAP, BMP2, BMP3, BMP6, BMP8A, BMPER, BMPR2, BNIP2, BOC, BPNT1, BRCC3, BRIP1, BSPRY, BTBD7, BTNL9, BUB3, BZW1, C10orf90, C14orf180, C19orf12, C1QTNF1, C1QTNF6, C1QTNF7, C1QTNF9, C1orf74, C21orf58, C22orf39, C2CD2, C2orf15, C6, C6orf120, CA3, CABLES2, CACFD1, CACHD1, CACNB3, CACYBP, CADM2, CADM3, CALB2, CALCOCO1, CALD1, CAMK2N2, CANT1, CAPZA1, CARD14, CARD6, CASQ2, CAT, CAV1, CAV2, CAVIN1, CAVIN2, CBX2, CBX3, CBX4, CBX6, CBX7, CCDC120, CCDC141, CCDC152, CCDC178, CCDC3, CCDC50, CCDC69, CCDC80, CCDC82, CCDC85A, CCL16, CCM2L, CCN4, CCNA2, CCNB1, CCND2, CCNDBP1, CCNE1, CCNE2, CCNF, CD209, CD300LG, CD302, CD34, CD36, CD93, CD99L2, CDADC1, CDC14B, CDC42EP2, CDC42SE1, CDC6, CDC7, CDCA4, CDCA5, CDCA8, CDH13, CDH23, CDH5, CDK1, CDKN1C, CDO1, CDS1, CDT1, CEBPA, CELF2, CELSR3, CEMIP, CENPA, CENPF, CENPK, CENPL, CENPU, CEP55, CEP68, CEP85L, CERS2, CERT1, CES2, CFL2, CHL1, CHRDL1, CHST3, CHST7, CILP2, CIT, CITED2, CKAP2L, CKAP4, CLASP1, CLCN4, CLCN6, CLDN11, CLDN19, CLDN5, CLEC1A, CLEC5A, CLIC2, CLIC5, CLIP4, CLMP, CLSPN, CLXN, CNIH2, CNKSR2, CNN1, CNRIP1, CNTFR, COG2, COL10A1, COL11A1, COL1A2, COL24A1, COL6A6, COLGALT2, COPA, COQ8A, CORO2A, CORO2B, CPEB1, CPED1, CPM, CPNE8, CRB3, CREB5, CREBRF, CRHBP, CRIM1, CRTAC1, CRTAP, CRY2, CRYBG3, CSDE1, CSF1, CSRNP1, CSTF3, CTDSP2, CTIF, CTTNBP2, CTXN1, CUBN, CXCL12, CXCL14, CXCL2, CXCR2, CYB561, CYB5R3, CYBRD1, CYGB, CYP26B1, CYP2U1, CYP3A4, CYP46A1, CYRIA, CYTH3, CYYR1, CZIB, DAAM2, DAB2, DAB2IP, DACT2, DARS2, DBNDD1, DCAF13, DCAF7, DCN, DCP1A, DCTPP1, DCUN1D3, DDIT4L, DDR1, DDX3X, DEFB132, DENND2C, DENND5A, DENND5B, DEPDC1, DEPDC1B, DEPP1, DGAT2, DHDDS, DHRS12, DHX34, DIAPH2, DIAPH3, DIP2C, DIPK1A, DIPK2B, DIXDC1, DLC1, DLG3, DLGAP2, DLL1, DLL4, DLST, DMRT2, DMRT3, DMTN, DMXL1, DNAAF9, DNAJB4, DNAJC18, DNAJC27, DNER, DOCK4, DOCK9, DOLPP1, DOP1B, DORIP1, DPM2, DPT, DPY19L2, DPYD, DPYSL2, DSE, DSEL, DSN1, DST, DTL, DTX1, DUSP1, DUSP3, DYNC1LI2, E2F1, E2F7, E2F8, EBF1, EBF2, EBF3, ECE2, ECHDC1, ECHDC3, ECM2, ECT2, EDA, EDN3, EDNRB, EEIG1, EEPD1, EFCAB14, EFEMP1, EFNA3, EFNA4, EFNB1, EFNB2, EGFLAM, EGFR, EGR1, EGR3, EHBP1, EHD2, EIF2AK1, EIF4E3, EIF4EBP2, ELAVL1, ELK3, ELMOD3, EMCN, EME1, EMILIN2, EMP1, EMX2, ENPP6, ENTPD7, ENY2, EOGT, EPAS1, EPB41L2, EPDR1, EPHA2, EPHA4, EPHB1, EPM2A, EPN3, EPS15, EPS8, ERAP1, ERBB3, ERG, ERICH4, ERVFRD-1, ESAM, ESCO2, ESM1, ESR2, ESRP1, ESRP2, ESYT1, ETS1, ETS2, EVI5, EZH1, EZR, F3, F8, FAM107A, FAM110A, FAM110D, FAM111B, FAM13A, FAM13C, FAM149A, FAM168B, FAM171A1, FAM180B, FAM219B, FAM228A, FAM241B, FAM43A, FAM76A, FAM89A, FANCA, FANCD2, FANCF, FANCI, FAS, FAT2, FAT4, FAXDC2, FBLN2, FBLN5, FBN2, FBXL17, FBXL19, FBXL5, FBXO31, FBXO33, FBXO40, FBXO46, FBXW7, FEN1, FERMT2, FEZ1, FGD4, FGF1, FGF2, FGF7, FGF9, FGL2, FHL1, FHL5, FHOD3, FIGN, FILIP1, FKBP4, FLI1, FLNC, FLRT2, FLT1, FLVCR1, FMNL2, FMO2, FN1, FNDC4, FNDC5, FOS, FOSB, FOXM1, FOXN2, FOXN3, FOXO1, FOXO4, FOXP2, FREM1, FRMD1, FRMD3, FRMD4A, FRMPD4, FSTL1, FUS, FXYD3, FXYD6, FYCO1, FYRD1, FZD4, GAB3, GABARAPL1, GABRA2, GABRE, GALNT1, GALNT15, GALNT7, GALNT8, GALR1, GARRE1, GAS1, GATA6, GCNT4, GCOM1, GDF10, GDF5, GDPD5, GEMIN7, GFAP, GFRA2, GHR, GID4, GIMAP4, GIMAP5, GIMAP6, GIMAP8, GINS1, GINS2, GIPC2, GIT2, GJB2, GLDN, GLYAT, GLYCTK, GNAI1, GNAL, GNE, GNG2, GOLM1, GON7, GPAM, GPAT3, GPD1, GPER1, GPIHBP1, GPLD1, GPR12, GPR146, GPR17, GPRASP1, GPRASP2, GPRC5B, GPRIN1, GPX3, GRHL2, GRIA1, GRIA4, GRID1, GRIN2B, GRK3, GRK5, GRM4, GRM7, GRM8, GSTM5, GTSE1, GYG2, GYPC, GYPE, GYS2, H2AX, H6PD, HABP4, HADH, HADHA, HAGHL, HAND2, HAPLN1, HBP1, HCAR2, HCAR3, HCFC2, HDAC4, HDGF, HEPACAM, HEPN1, HFM1, HID1, HIF3A, HIPK3, HJURP, HLF, HM13, HMGA1, HMGB3, HMGN1, HMMR, HNRNPA2B1, HNRNPAB, HNRNPC, HNRNPF, HNRNPU, HOGA1, HOOK3, HOXA10, HOXA3, HOXA4, HOXA7, HOXA9, HOXC13, HPRT1, HPSE2, HRCT1, HSD17B11, HSD17B13, HSF2BP, HSPA12A, HSPA12B, HSPB6, HSPB7, HTR2A, HTR4, HYAL1, HYCC1, IBSP, ID1, ID4, IFT22, IGF1, IGSF1, IGSF10, IHO1, IL15RA, IL17D, IL33, ILDR1, IMMP2L, INHBA, INHBB, INKA2, INMT, INPP5A, INPP5K, INSYN2B, INTS14, IPPK, IQGAP3, IQSEC1, IQSEC3, IRAK2, IRS2, IRX5, ISG20L2, ISM1, ITGA9, ITIH5, ITM2A, ITM2B, ITSN1, JADE1, JAK1, JAZF1, JCAD, JPT1, JUN, KALRN, KANK1, KANK2, KAT2B, KATNAL1, KCNAB1, KCNB1, KCNE1, KCNIP2, KCNJ16, KCNJ2, KCNJ8, KCNT2, KCTD12, KCTD13, KCTD5, KDF1, KDM5B, KDR, KIAA0408, KIAA1614, KIF11, KIF13A, KIF14, KIF15, KIF17, KIF18A, KIF21A, KIF23, KIF24, KIF26A, KIF26B, KIF2C, KIF4A, KIF4B, KIT, KL, KLB, KLF10, KLF11, KLF13, KLF15, KLF2, KLF3, KLF4, KLF6, KLF9, KLHDC1, KLHDC8B, KLHL2, KLHL21, KLHL29, KLHL3, KLHL30, KLHL31, KNOP1, KNSTRN, KRAS, KSR1, KY, LAGE3, LAMA4, LAMC1, LAMP5, LARP6, LATS2, LCN10, LDB2, LDB3, LEF1, LEP, LEPR, LEPROT, LETMD1, LGI4, LHCGR, LHFPL6, LHX6, LIFR, LIMA1, LIMS2, LMNB1, LMO2, LMO3, LMOD1, LMX1A, LONRF1, LPAR1, LPAR2, LPIN1, LPL, LRCH1, LRCH2, LRP1, LRP1B, LRP4, LRRC1, LRRC15, LRRC2, LRRC34, LRRC46, LRRC56, LRRC8C, LRRC8E, LRRN3, LRRN4CL, LRRTM2, LSM14B, LSM4, LTAP1, LURAP1, LUZP1, LVRN, LYNX1, LYVE1, MAB21L1, MACROH2A1, MAD2L1, MAF, MAGI1, MAL2, MAMDC2, MAML2, MAN2A2, MANEAL, MAOA, MAP1LC3C, MAP3K3, MAP3K5, MAP3K8, MAP7, MAP7D3, MAPK13, MAPKAPK2, MARCKSL1, MARK2, MASP1, MATN2, MATN3, MAZ, MBNL1, MBNL2, MBNL3, MBOAT2, MBOAT7, MCAM, MCC, MCM10, MCM2, MCM4, MCTP1, MDFIC, MECOM, MECP2, MEDAG, MEF2C, MEIS2, MEOX1, MEOX2, MEST, MET, METTL1, MFAP4, MFNG, MGAT3, MGLL, MICU3, MIPOL1, MISP, MITF, MKI67, MKNK1, MLXIPL, MLYCD, MME, MMGT1, MMP1, MMP11, MMP13, MMP28, MMRN1, MMRN2, MOB3B, MOB3C, MOCS1, MORF4L2, MPDZ, MPHOSPH8, MPL, MPPED2, MPRIP, MPZ, MRAS, MRC1, MRGPRF, MRPL17, MRPL3, MRPL42, MSI2, MSN, MSRA, MSRB3, MSX1, MTFR1L, MTHFD2, MTMR10, MTMR9, MTURN, MXRA7, MYCBP2, MYCT1, MYEOV, MYH11, MYL9, MYLK, MYO5B, MYOC, MYOCD, MYRIP, N4BP2L1, NAALAD2, NABP2, NACC1, NAT14, NATD1, NCALD, NCAPG, NCAPH, NCOA1, NCOA5, NDE1, NDEL1, NDN, NDNF, NDRG2, NDUFAF6, NECAB1, NECTIN4, NEGR1, NEK2, NEK9, NEXN, NFIB, NGFR, NHERF1, NIBAN1, NIPSNAP1, NIPSNAP3B, NISCH, NLGN1, NLRP1, NMNAT2, NMT2, NMUR1, NNAT, NOD1, NODAL, NONO, NOTCH4, NOVA1, NPAS3, NPHP3, NPNT, NPR1, NPY2R, NR3C1, NR3C2, NR5A2, NRBF2, NRG2, NRIP2, NRN1, NRP1, NTRK2, NUDT16L1, NUP210, NUSAP1, NWD2, NYAP1, OAF, ODF2, OGN, OLFML1, OLR1, OPTN, ORC6, OSBPL1A, OSR1, OTUB2, OVOL1, P2RX6, P2RY14, P3H2, P3H4, PABIR1, PACC1, PAFAH1B1, PAGR1, PAICS, PAK4, PALM, PALM2AKAP2, PAMR1, PAPPA2, PAQR4, PARD6B, PARP1, PBK, PCARE, PCDH11Y, PCDH18, PCDH19, PCDH9, PCDHGA3, PCDHGB6, PCDHGB7, PCGF5, PCK1, PCLAF, PCNX1, PCSK5, PCYOX1, PDE11A, PDE1A, PDE1B, PDE1C, PDE2A, PDE3B, PDE7B, PDE8A, PDGFD, PDGFRA, PDIA4, PDIA6, PDK4, PDP2, PDRG1, PDXDC1, PDZD2, PDZRN3, PEAK1, PEAR1, PECAM1, PELI2, PER1, PFKFB3, PFKFB4, PGAP4, PGK1, PGM1, PGM5, PGP, PHACTR2, PHF24, PHKG2, PHLDB1, PHLDB2, PHYHIP, PID1, PIGM, PIGZ, PIK3R1, PIK3R2, PIMREG, PINK1, PIP4K2C, PIP4P2, PITX1, PJA1, PKD2, PKDCC, PKHD1L1, PKIA, PKNOX2, PLA2R1, PLAGL1, PLCL2, PLCXD3, PLD1, PLEKHH2, PLEKHM1, PLEKHM3, PLIN1, PLIN4, PLN, PLPP3, PLPP7, PLS3, PLSCR4, PLXNA4, PM20D1, PMM2, PNMA8B, PNPLA2, PNRC1, POC1A, POGK, POLQ, POSTN, POU6F1, PPARA, PPARGC1A, PPM1F, PPME1, PPP1R12B, PPP1R16B, PPP1R1A, PPP1R3G, PPP2R1B, PRC1, PRCD, PRDM16, PRDM8, PRELP, PRICKLE2, PRIMA1, PRKAA1, PRKAR2B, PRKCA, PRKD1, PRKN, PRNP, PROCR, PROK1, PROM2, PROS1, PROX1, PRR11, PRR15L, PRRG1, PRRG2, PRRG3, PRRG4, PRRT4, PRSS12, PRSS8, PRUNE2, PRXL2C, PSRC1, PTBP1, PTCH1, PTEN, PTGDR, PTGDR2, PTGER4, PTGFR, PTGIS, PTK6, PTPN14, PTPN21, PTPRB, PTPRG, PTPRM, PTPRQ, PXDC1, PYCR1, PYGO2, QKI, QTMAN, RAB10, RAB11FIP2, RAB11FIP4, RAB17, RAB26, RAB5IF, RAB6B, RAB8A, RABIF, RACGAP1, RAD51, RAD51AP1, RALGPS2, RAP2C, RAPGEF2, RAPGEF3, RASA3, RASD1, RASGEF1B, RASL11B, RASL12, RASSF7, RASSF8, RAVER1, RBBP8NL, RBFOX2, RBM33, RBM47, RBM8A, RBMS1, RBMS2, RBMS3, RBPMS2, RCAN2, RCBTB2, RCC1, RCC2, RECK, RELN, RETSAT, REV1, REV3L, RFC2, RFTN2, RGL1, RGMA, RGS6, RGS7BP, RHOJ, RHOQ, RHPN1, RIMKLB, RIMS3, RIPPLY3, RMI1, RMI2, RNASE4, RND3, RNF112, RNF125, RNF150, RNF157, RNF180, RNF187, RNF217, RNF38, ROBO4, ROR1, RPS6KA2, RPS6KA3, RRAGD, RRAS2, RRM2, RSPO3, RTKN2, RUMY1, RUMY2, RUMY4, RUNDC3B, RUNX1T1, RUSC1, RUSC2, RYR3, S100A14, S100B, S1PR1, SAA2, SACK1D, SACK1H, SAE1, SAMD10, SAMD4A, SAMD5, SAP30L, SAPCD2, SASH1, SATB1, SBDS, SBF2, SBK1, SCARA5, SCARF1, SCHIP1, SCN11A, SCN2A, SCN2B, SCN3A, SCN3B, SCN4A, SCN4B, SCN9A, SDC1, SEC14L1, SEC23B, SEC31B, SEC61A1, SECISBP2L, SELENOI, SEMA3A, SEMA3D, SEMA3G, SEMA4A, SEMA4B, SEMA6D, SEPHS2, SERINC1, SERTM1, SESN1, SFPQ, SFRP1, SGCB, SGCG, SGK2, SGO1, SH3BGRL2, SH3BP5, SH3D19, SH3GLB1, SH3KBP1, SHCBP1, SHE, SHISA3, SHMT1, SHROOM2, SHROOM4, SHTN1, SIDT2, SIK2, SIPA1L3, SIRPA, SKA1, SKA3, SKAP2, SKI, SKIDA1, SLAIN1, SLC12A4, SLC12A6, SLC12A8, SLC13A2, SLC16A12, SLC16A2, SLC16A7, SLC17A7, SLC19A3, SLC1A7, SLC20A1, SLC22A3, SLC25A22, SLC25A26, SLC25A27, SLC25A34, SLC25A44, SLC27A1, SLC29A4, SLC2A1, SLC2A4, SLC35A2, SLC35D4, SLC35G1, SLC37A1, SLC39A11, SLC39A9, SLC4A4, SLC4A5, SLC50A1, SLC52A3, SLC6A2, SLC9A6, SLC9A9, SLCO1C1, SLCO3A1, SLITRK2, SMC4, SMG7, SMIM10, SMIM3, SMOC1, SMYD1, SMYD4, SNCA, SNCAIP, SNRK, SNRNP25, SNRPE, SNTA1, SNTB2, SNX1, SNX21, SOBP, SOCS2, SOCS5, SOD2, SOD3, SORBS1, SORD, SOS1, SOS2, SOX12, SOX17, SOX4, SOX5, SOX6, SOX7, SPART, SPATA33, SPATS2, SPC25, SPINT1, SPINT2, SPRY1, SPRY2, SPTBN1, SRL, SRP9, SRPX, SRSF1, SRXN1, SSPN, SSTR1, SSX2IP, ST14, ST3GAL3, ST6GALNAC3, ST6GALNAC6, STARD13, STARD8, STAT5A, STAT5B, STBD1, STIL, STON1, STRBP, STX11, STX12, STX1A, STX7, STXBP1, STXBP6, SUCLA2, SV2B, SVEP1, SYDE1, SYN2, SYNE1, SYNM, SYNPO, SYNPO2, SYPL2, SYT15, TACC1, TACR1, TAFA1, TAL1, TAMALIN, TANGO6, TBC1D2B, TBC1D4, TBX15, TCEAL7, TCF15, TCF21, TCF4, TCF7L2, TCN2, TDRD10, TEAD1, TEF, TEK, TENM1, TESMIN, TFAP2A, TFE3, TFPI, TFRC, TGFBR2, TGFBR3, THRA, THRB, THRSP, THSD7A, THSD7B, TIMELESS, TIMM17A, TINAGL1, TK1, TK2, TLE4, TLL1, TLN2, TLR4, TM4SF18, TMBIM1, TMED3, TMEM100, TMEM125, TMEM132C, TMEM140, TMEM170B, TMEM178A, TMEM184A, TMEM220, TMEM245, TMEM255A, TMEM37, TMEM43, TMEM47, TMEM63B, TMEM79, TMEM9, TMOD1, TMOD2, TMT1A, TMTC1, TNFRSF10D, TNFRSF1B, TNFRSF8, TNFSF12, TNIP1, TNS1, TOM1L2, TOMM34, TOP1, TOP2A, TOR2A, TOR3A, TPD52, TPM3, TPPP, TPRG1L, TPX2, TRAF4, TRARG1, TRDN, TRHDE, TRIB3, TRIM11, TRIM46, TRIM59, TRIM62, TRIP13, TRMT9B, TRPC6, TRPM3, TRPM6, TSC1, TSC22D1, TSHZ1, TSHZ2, TSLP, TSPAN18, TSPAN7, TSPYL2, TTC28, TTC33, TTC39A, TTC7B, TTC9, TTLL10, TUFT1, TWIST2, TXNIP, TYRO3, UACA, UBAP2L, UBE2I, UBE2K, UBQLN4, UHRF1, UNC13C, UNC5B, USP25, USP44, UST, UTRN, UTS2B, VAMP2, VAMP3, VAV2, VAV3, VEGFD, VEZT, VGLL3, VIP, VIT, VLDLR, VPS13D, VSIR, VSTM4, WASF2, WASF3, WBP4, WDHD1, WIF1, WNT1, WNT10B, WSCD1, WSCD2, XPNPEP2, XRCC2, YAP1, YARS1, YPEL4, ZBTB20, ZBTB4, ZBTB47, ZBTB9, ZC3H12C, ZC3H6, ZCCHC24, ZDHHC17, ZDHHC2, ZEB2, ZFAND5, ZHX3, ZNF106, ZNF25, ZNF367, ZNF423, ZNF540, ZNF677, ZNF93, ZNRF2, ZWILCH, ZWINT
